Source: Rummagene, which extracts columns of genes from supplementary tables. Genes are given as human symbols even where the study used another organism, and not in the table's order.

Genes (15): CCL5, CD274, CXCL10, GBE1, HLA-A, HLA-B, HLA-C, IFI27, IFI6, IFNB1, IRF7, MX1, OASL, STAT1, STING1
Column: 12943_2019_Article_1027.nxml--Gene
Caption: RNA were detected using NanoDrop 2000 (Thermo Scientific). The first-strand cDNA was synthesized from **1**  The sequences of primers used for quantitative real-time PCRβ-actinGBE1TMEM173CCL5CXCL10PD-L1HLA-AHLA-BHLA-CIFI27IFI6IFNB1IRF7MX1OASLSTAT1

Paper: PMC6585057
